Paper: PMC13810820
Gene lists read by software from the paper's tables and supplementary files (Rummagene). Names were converted to human gene symbols, whatever the organism studied; row order is not kept.

Column: 12933_2026_3329_MOESM1_ESM.docx-8-Source_Id; 12933_2026_3329_MOESM1_ESM.docx-8-Gene_Symbol; 12933_2026_3329_MOESM2_ESM.docx-8-Source_Id; 12933_2026_3329_MOESM2_ESM.docx-8-Gene_Symbol
Genes (22): SKI HHAT WDR37 LHPP MEGF6 FOLR2 EPS8L2 USP35 MPPED2 PHGDH AHDC1 CHD5 MFSD2A TMEM80 C1orf21 INPP5F CAPN5 DEAF1 ANO2 PCSK9 AMPD3 PTPRU

Column: 12933_2026_3329_MOESM1_ESM.docx-9-Genes; 12933_2026_3329_MOESM2_ESM.docx-9-Genes
Genes (10): INPP5F LHPP AMPD3 MPPED2 SKI CHD5 PHGDH PCSK9 MFSD2A FOLR2
